Paper: PMC9287316
Source: Rummagene, which extracts columns of genes from supplementary tables. Genes are given as human symbols even where the study used another organism, and not in the table's order.

Column: 41467_2022_31486_MOESM3_ESM.xlsx-Fig5_Sertoli-Sertoli-gene_a
Genes (53): AXL, BDNF, CADM1, CD74, COL14A1, COL15A1, COL16A1, COL18A1, COL1A1, COL27A1, COL4A1, COL4A2, COL5A1, COL6A3, COL8A2, COL9A2, COL9A3, CSPG4, CXADR, DLK1, DSC2, EFNA2, EFNA4, EFNA5, EFNB2, EPHA2, FAM3C, FGF18, FGF2, FGFR1, FN1, IGF1, JAM2, JAM3, LAMA3, LAMC1, MERTK, NCAM1, NGFR, NRG1, NRP1, PDGFA, PDGFRA, PLXNB1, PLXNB2, PROS1, PTN, SPP1, TGFB1, TGFB3, THBS1, TNFSF12, TYRO3

Column: 41467_2022_31486_MOESM3_ESM.xlsx-Fig5_Sertoli-Sertoli-gene_b
Genes (41): AMH, APP, AXL, BDNF, CADM1, CLEC2D, DSG2, EFNA4, EFNA5, EFNB2, EPHA2, EPHA3, EPHA5, EPHA7, EPHB1, EPHB4, ERBB4, F11R, FAM3C, FGF9, FGFR1, GAS6, GDNF, IGF1R, INHBB, JAM3, LSR, NCAM1, NETO2, NOTCH2, PDGFC, PDGFRA, PGF, PTN, PTPRS, SEMA4C, SEMA4D, SEMA4G, SORT1, TNFRSF12A, TYRO3
